Paper: PMC10861702
Source: Rummagene, which extracts columns of genes from supplementary tables. Genes are given as human symbols even where the study used another organism, and not in the table's order.

Column: 10571_2024_Article_1453.nxml-Table_2-Gene_Symbol
Genes (12): ADAMTSL3 AEBP1 ANGPT1 CUL4A DST GNG12 LTBP1 NKTR PHYHD1 RASL12 WWTR1 ZFP36L1
